Gene lists read by software from the paper's tables and supplementary files (Rummagene). Names were converted to human gene symbols, whatever the organism studied; row order is not kept.

Genes (11): AAK1, ACAN, ADIPOQ, CD34, COL2A1, IBSP, KRT10, KRT14, KRT15, KRT19, RUNX2
Column: biomedicines-12-02854.nxml-Table_2-Target_Gene

Paper: PMC11672956
